Gene lists read by software from the paper's tables and supplementary files (Rummagene). Names were converted to human gene symbols, whatever the organism studied; row order is not kept.

Genes (16): EGR1, FOXD3, HOXA5, KLF7, MEF2A, NFIC, NKX6-1, ONECUT1, PDX1, POU2F1, RORA, RREB1, SP1, SP4, TCF3, ZBTB14
Column: cells-08-01054.nxml--Change_of_DEmiRs
Caption: as tumor-associated macrophages (TAMs), M2 macrophages, regulatory T cells (Tregs), and T cell exhaustion (**Table 3**)  Expression correlations between three hub genes and marker genes of immune-inhibitory signatures evaluated by TIMER [25]corMonocyteCD115TAMCD68IL10M2 MacrophageVSIG4MS4A4ATh1IFN-γTNF-αTregCCR8TGFB1T cell exhaustionCTLA4LAG3TIM-3TIGITCXCL13LAYN

Paper: PMC6769865
